Paper: PMC11143692
Gene lists read by software from the paper's tables and supplementary files (Rummagene). Names were converted to human gene symbols, whatever the organism studied; row order is not kept.

Column: 13578_2024_1250_MOESM2_ESM.docx-2-Kinase_name
Genes (7): AKT1, ATM, CDK1, CDK12, CDK4, LRRK2, PLK1

Column: 13578_2024_1250_MOESM2_ESM.docx-4-Gene
Genes (89): AKT1, AKT1S1, AKT2, AKT3, ATP6V0A1, ATP6V1A, ATP6V1B1, ATP6V1B2, ATP6V1C1, ATP6V1C2, ATP6V1D, ATP6V1E1, ATP6V1E2, ATP6V1F, ATP6V1G1, ATP6V1G2, ATP6V1G3, ATP6V1H, CASTOR1, CASTOR2, CHUK, DDIT4, DEPDC5, DEPTOR, FLCN, FNIP2, GRB10, GSK3B, IKBKB, IRS1, ITFG2, KICS2, KPTN, LAMTOR1, LAMTOR2, LAMTOR3, LAMTOR4, LAMTOR5, LARS1, MAPK1, MAPK3, MIOS, MLST8, MTOR, NPRL2, NPRL3, PDPK1, PIK3CA, PIK3CB, PIK3CD, PIK3CG, PIK3R1, PIK3R2, PRKAA1, PRKAA2, PRKAB1, PRKAB2, PRKAG1, PRKAG2, PRKAG3, PTEN, RHEB, RPS6KA1, RPS6KA2, RPS6KA3, RPS6KA4, RPS6KA5, RPS6KA6, RPS6KB1, RPS6KB2, RPTOR, RRAGA, RRAGB, RRAGC, RRAGD, SAMTOR, SAR1B, SEC13, SEH1L, SESN1, SESN2, SESN3, SLC38A9, SZT2, TBC1D7, TSC1, TSC2, WDR24, WDR59
